Paper: PMC3027083
Gene lists read by software from the paper's tables and supplementary files (Rummagene). Names were converted to human gene symbols, whatever the organism studied; row order is not kept.

Column: TOORTHJ-5-1.nxml--Gene
Caption: **1**  Mean Changes in mRNA Expression of BMDSCs Through 24h of Mechanical Stimulation Normalized Versus Control Group w/o Mechanical Stimulation Measured with a Human Osteogenesis Gene Array (Biomol, Germany)COL7A1COL9A2GM-CSFG-CSFCTSKDecorinEGFEGFRFGF1FGF2FGF3(int-2)FGFR1 (FLG)FGFR2FGFR3FLT1fibronectin-1BMP3BICAM-1IGF-1IGF-1RIGF-IIIntegrin a1Integrin a2Integrin a3Integrin aMIntegrin aVIntegrin b1SMAD1SMAD2SMAD3DPC4/SMAD4SMAD5SMAD6SMAD7
Genes (26): BMP3, COL14A1, COL17A1, COL12A1, COL10A1, COL1A1, COL2A1, SCARB2, COL19A1, CASR, BMPR1A, COL15A1, COL4A4, COL3A1, ARSL, BMP2, COL4A3, BMP7, COL16A1, BMP1, SCARB1, COL11A1, BMP5, CD36, COL4A5, COL5A1

Column: TOORTHJ-5-1.nxml--Gene_1
Genes (19): SMAD2, IGF2, ICAM1, FGF2, EGF, FLT1, COL7A1, FGFR2, SMAD7, SMAD5, FGF1, SMAD3, COL9A2, SMAD6, SMAD1, FGFR3, EGFR, GDF10, CTSK
